Paper: PMC8488301
Gene lists read by software from the paper's tables and supplementary files (Rummagene). Names were converted to human gene symbols, whatever the organism studied; row order is not kept.

Column: DataSheet_4.xlsx-Additional_file_4-ID
Caption: the prognosis of hepatocellular carcinoma obtained after univariate cox regression analysis. The 108 genes (**Supplementary Data Sheet 4**)  —The data of 108 differentially expressed genes related to the signal transduction pathway of p53 mediators  Click here for additional data file
Genes (108): NUAK1, CDK5R1, MDM4, E2F1, CDK5, ARID3A, CNOT3, BATF, E2F7, RBBP7, PAXIP1, MSH2, NUPR1, FOXM1, TRIM24, PIDD1, BARD1, AURKB, PYCARD, CHEK2, RBBP4, EHMT2, CNOT11, RMI2, BAX, PCBP4, TPX2, ZNF385A, CDK1, TAF11, TWIST1, CSNK2B, CCNB1, DNA2, RAD1, NOP2, TFAP4, RFC4, PRKAB2, MSX1, L3MBTL1, DDIT4, ATAD5, E2F2, SMYD2, RFC5, PCNA, RFC2, RFC3, ANKRD2, CASP2, TP53BP2, PPP1R13L, NDRG1, CDK5RAP3, BRIP1, CHD3, ATR, TOPBP1, PHLDA3, TAF6, E2F8, BAG6, TAF4, BRCA1, RPS7, PRMT1, RMI1, SOX4, DYRK2, HDAC1, CNOT10, KDM1A, TAF5, RPL23, MAPK11, BOP1, CNOT6, E2F4, PRKAA2, BRCA2, CHEK1, MIF, BDKRB2, AURKA, RRS1, GTSE1, TP73, BCL2L12, BLM, RNF34, EEF1E1, SNAI2, RHNO1, CDC25C, ING5, TAF9, FHIT, PML, EXO1, SSRP1, EDA2R, SFN, CSNK2A1, TAF10, PSMD10, RAD9A, CDK2
